Paper: PMC13718048
Gene lists read by software from the paper's tables and supplementary files (Rummagene). Names were converted to human gene symbols, whatever the organism studied; row order is not kept.

Column: v1.xml-Table_1-Top_disrupted_TF_motif
Genes (18): IRF1, HAND1, TEAD4, IRF3, ESR1, EGR4, ZBTB18, PBX2, NR1I2, TFAP2B, STAT2, REST, NRF1, ZNF350, YY1, RUNX3, PAX6, HNF4A

Column: v1.xml-Table_1-Ovary_eQTL_gene
Genes (5): STXBP4, SMC2, RGS19, ANKLE1, SMIM38

Column: 44342_2026_87_MOESM3_ESM.xlsx-S1_Prostate_SNP_catalogue-Unnamed_14
Genes (30): FOXP3, TCF12, POU5F1, NKX3-1, E2F6, HMGA2, POU3F2, TFAP2D, NHLH1, MTF1, GLI2, EGR4, EGR2, MAFB, POU2F2, PAX5, CEBPG, JUND, NFE2L2, IRF1, AIRE, HOXA13, SP3, RUNX3, LHX2, SMAD4, RFX3, MITF, HIF1A, CEBPB

Column: 44342_2026_87_MOESM3_ESM.xlsx-S1_Prostate_SNP_catalogue-Unnamed_18
Genes (9): MLPH, CENPS, CTBP2, MSMB, NUDT11, TLCD3A, SMIM38, GGCX, SLC68A1

Column: 44342_2026_87_MOESM3_ESM.xlsx-S6_Ovarian_176_leads-Unnamed_17
Genes (79): POU1F1, SP1, HNF4A, GLI2, RARA, SMAD4, ESR2, NR1I2, EGR4, NR1H2, TBXT, NR2F6, HAND1, SRF, EGR1, HOXB1, VDR, MECOM, ZNF143, PKNOX1, TFAP2B, NRF1, IRF1, MAF, PAX2, FOXF2, MEF2C, IRF4, FOXO4, HLF, RREB1, DDIT3, FOXA3, BATF, INSM1, STAT5B, NKX3-2, ZNF350, ZNF219, HEY2, REST, MYBL2, PBX2, NKX2-8, STAT2, E2F5, FOXJ2, TBX3, HOXA5, ESR1, EBF1, TEAD4, RFX2, TBX2, MYOG, KLF1, EHF, MEIS1, RUNX3, PRDM1, IRF3, CUX1, RXRG, PAX6, HOXB7, SOX9, EGR3, POU2F2, FOXJ3, YY1, NANOG, FUBP1, ZBTB18, SPIB, CEBPB, PAX5, NR2E3, ARID3A, NR4A3

Column: 44342_2026_87_MOESM3_ESM.xlsx-S6_Ovarian_176_leads-Unnamed_18
Genes (13): RGS19, LYNX1, CLCNKA, STXBP4, CCNE1, SMC2, SMIM38, CRLF3, ADAMTS13, ABO, THBS3, ANKLE1, TRIM4

Column: 44342_2026_87_MOESM3_ESM.xlsx-S6_Ovarian_176_leads-Unnamed_22
Genes (32): ZBTB7B, GATAD2A, ANKLE1, SKAP1, BRCA1, CCNE1, SMC2, CCDC88C, NEK10, HNF1B, CLCNKA, LYNX1, TET2, BRIP1, TERT, BCL2L11, FGFR2, JAZF1, TRIM4, THBS3, KRT8, FRY, RAD51B, CRLF3, SMIM38, ABO, HABP2, STXBP4, BRCA2, DNAJC1, RGS19, INCENP

Column: 44342_2026_87_MOESM3_ESM.xlsx-S8b_coloc_window_scan-Unnamed_1; 44342_2026_87_MOESM3_ESM.xlsx-S8b_coloc_window_scan-Unnamed_2
Genes (63): DBF4B, RFLNB, TLCD2, KANSL1, ARHGAP27, TIMM22, ARL17B, KIF18B, ACBD4, PLCD3, DOC2B, RPH3AL, HEXIM2, GOSR2, CCDC43, PRPF8, SMYD4, LRRC37A, GEMIN4, RILP, LRRC37A2, TLCD3A, GPATCH8, CRK, C1QL1, SERPINF1, SERPINF2, WDR81, MYO1C, NMT1, RPA1, MAPT, PLEKHM1, HEXIM1, SLC43A2, VPS53, FAM171A2, WNT3, GRN, SCARF1, YWHAE, EFTUD2, PITPNA, NXN, INPP5K, ARL17A, GJC1, NSF, CDC27, GFAP, HIGD1B, ABR, MAP3K14, MRM3, FZD2, FMNL1, LIAT1, ADAM11, MYL4, ITGA2B, GLOD4, DCAKD, ITGB3

Column: 44342_2026_87_MOESM3_ESM.xlsx-S8d_credible_set_overlap-Unnamed_2
Genes (9): WNT3, LRRC37A, KANSL1, VPS53, ARL17A, NSF, GEMIN4, LRRC37A2, MAPT
